Paper: PMC8435524
Source: Rummagene, which extracts columns of genes from supplementary tables. Genes are given as human symbols even where the study used another organism, and not in the table's order.

Column: 395_2021_Article_891.nxml--Gene
Caption: SYBR-green supermix (Bioline). The genes investigated and the primers used are shown in Table **2**  Genes and primer sequences used for qPCRCATCYPAECE-1EDNRAEDNRBGPX1NOS2NOS3PDE5PPETRPL13ASOD1SOD2SOD3
Genes (13): CAT ECE1 EDNRA EDNRB GPX1 NOS2 NOS3 PDE5A PPIA RPL13A SOD1 SOD2 SOD3
